Paper: PMC3890373
Gene lists read by software from the paper's tables and supplementary files (Rummagene). Names were converted to human gene symbols, whatever the organism studied; row order is not kept.

Column: v1.xml-Table_1-Fanconi_Anemia_Genes
Genes (10): FANCA, FANCB, FANCC, FANCD2, FANCE, FANCF, FANCG, FANCI, FANCL, FANCM
